Paper: PMC9768227
Gene lists read by software from the paper's tables and supplementary files (Rummagene). Names were converted to human gene symbols, whatever the organism studied; row order is not kept.

Column: Datasheet1.xlsx-Supplementary_Table_S1-Supplementary_Table_S1_The_list_of_41_cuproptosis-related_genes
Genes (41): GCSH PDHB PDE3B COX17 CCS AOC3 DLAT ULK2 PDHA1 CDKN2A SLC31A1 MAP2K1 MAP2K2 ATOX1 ULK1 CP DBT UBE2D4 PDK1 SCO1 DLD FDX1 COX11 UBE2D2 MTF1 UBE2D1 LIPT1 GLS LIAS DBH CD274 UBE2D3 TYR VEGFA SLC31A2 DLST LOXL2 SCO2 ATP7B SOD1 SLC25A3

Column: Datasheet1.xlsx-Supplementary_Table_S2-Unnamed_2
Genes (28): EVI2B PRF1 VSIR CD4 PDCD1 IDO1 IFNG GPR146 CD40 IL12RB2 CCL17 KLRC1 CD2 CMA1 CCL5 CD1A HLA-E BTLA CXCL10 DDX4 CD8A PMCH CD83 CCL16 BACH2 B2M CLEC4C ITM2C

Column: Datasheet1.xlsx-Supplementary_Table_S2-Unnamed_3
Genes (26): TMPRSS6 CD1E TPO PLAT CXCL13 CD274 CD58 MS4A2 CD68 CXCR3 CCL22 GZMA HSD17B11 HLA-A CD226 LAIR2 IFIT1 LAG3 SELP CD19 VSIR BANK1 TBX21 CD38 KLRF1 LAMP3

Column: Datasheet1.xlsx-Supplementary_Table_S2-Unnamed_4
Genes (23): TGFBR2 CXCR5 KDM6B CD27 CD209 GZMB CD160 CTSC CCND1 CLEC5A TAP1 BLK CD8B CCL1 AHR IFIT2 SMAD2 TPSAB1 CD70 HLA-C LGALS9 THEMIS2 CTLA4

Column: Datasheet1.xlsx-Supplementary_Table_S2-Unnamed_5
Genes (18): CXCL2 LGMN STAT4 GLYR1 CXCR6 CYBB LAPTM4B IFIT3 CCL13 TNFRSF9 PDCD1LG2 MEGF9 CXCL10 BTLA ICOSLG CD28 CD244 IL3RA

Column: Datasheet1.xlsx-Supplementary_Table_S2-Unnamed_6
Genes (16): NECTIN3 CXCL13 IRF7 SLAMF1 ICOS CCL14 TFRC FUCA1 CD79A CD40LG CD274 MNDA HLA-DQB1 GATA3 CD38 PLAUR

Column: Datasheet1.xlsx-Supplementary_Table_S2-Unnamed_7
Genes (17): HLA-DQB2 RNF145 IL12RB2 ICOS ISG20 CXCL9 TGFBR3 IRF8 CD80 F5 TNFSF14 GPNMB CD79B CTLA4 NLRP12 IL26 AIM2

Column: Datasheet1.xlsx-Supplementary_Table_S2-Unnamed_8
Genes (16): PDCD1LG2 PADI4 TIGIT LILRA4 HLA-DQA2 IL11RA HAVCR2 GNLY SLAMF1 LTA FCRL1 TNFSF15 MMP7 HS3ST2 MX1 NETO2

Column: Datasheet1.xlsx-Supplementary_Table_S2-Unnamed_9
Genes (16): LGMN ADAT2 MX2 SELL TNFRSF18 PHEX GZMB CCL11 CSF2 LAG3 FCRL3 TNFSF18 ICAM1 TIGIT KLRD1 HLA-DQA1

Column: Datasheet1.xlsx-Supplementary_Table_S2-Unnamed_10
Genes (15): MMP9 RSAD2 PLD4 MX2 LAIR1 TRANK1 CD70 IRF4 CHST2 TNFSF4 TNFRSF25 HVCN1 IFNG IL4I1 HLA-A

Column: Datasheet1.xlsx-Supplementary_Table_S2-Unnamed_11
Genes (14): TNFSF9 TNFSF10 IL33 RALGPS2 TM4SF19 IL12A PRKCQ PTCRA TNFSF8 HLA-DMA TIGIT TNFRSF4 CTLA4 CXCL9

Column: Datasheet1.xlsx-Supplementary_Table_S2-Unnamed_12
Genes (9): CXCL12 HLA-DOB ICOSLG TNFRSF8 IL12B TNFSF9 NFE2L3 FCRL5 ANXA1

Column: Datasheet1.xlsx-Supplementary_Table_S2-Unnamed_13
Genes (8): LIMA1 CXCL10 KIR3DL1 IRF1 HLA-DRB1 SIRPG TNFRSF9 TLR2

Column: Datasheet1.xlsx-Supplementary_Table_S2-Unnamed_14
Genes (8): PRF1 LPXN BMPER TNFSF14 CD86 HFE IL1R2 PLA2G2D

Column: Datasheet1.xlsx-Supplementary_Table_S2-Unnamed_15
Genes (7): HLA-B IL2RG STAT1 BMP8A ITGA2 ICOS PDCD1

Column: Datasheet1.xlsx-Supplementary_Table_S2-Unnamed_16
Genes (7): LAIR1 HSDL2 HLA-DRB5 TBX21 MX1 CXCL11 CCL5

Column: Datasheet1.xlsx-Supplementary_Table_S2-Unnamed_17
Genes (6): HLA-DOA TNFRSF8 HTATIP2 IL21R HMOX1 LCK

Column: Datasheet1.xlsx-Supplementary_Table_S2-Unnamed_18
Genes (6): HLA-DPB1 TRAF3IP3 IL17B CD276 TNFSF15 FKBP1A

Column: Datasheet1.xlsx-Supplementary_Table_S2-Unnamed_19
Genes (6): TIRAP TIGIT TNFRSF9 CD86 TNFRSF14 HLA-DRA

Column: Datasheet1.xlsx-Supplementary_Table_S2-Unnamed_20
Genes (5): CCR8 MAL ILF2 IL33 IDO2

Column: Datasheet1.xlsx-Supplementary_Table_S2-Unnamed_21
Genes (5): CD276 PTGES LTA CX3CR1 LILRB1

Column: Datasheet1.xlsx-Supplementary_Table_S2-Unnamed_22
Genes (6): HLA-F TNFRSF12A CCR8 SLC35F2 DOK2 CD40

Column: Datasheet1.xlsx-Supplementary_Table_S2-Unnamed_23
Genes (6): SCARB1 HLA-G TNFRSF4 TNFSF12 CD6 IL21R

Column: Datasheet1.xlsx-Supplementary_Table_S2-Unnamed_24
Genes (6): AHCYL1 PAG1 HLA-DMB CD14 CSF3 TNFSF14

Column: Datasheet1.xlsx-Supplementary_Table_S2-Unnamed_25
Genes (6): HHLA2 TNFSF4 LAX1 HLA-DPA1 BLNK SOCS2

Column: Datasheet1.xlsx-Supplementary_Table_S2-Unnamed_26
Genes (5): BMP3 ETV7 CD244 PLEK IFIT3

Column: Datasheet1.xlsx-Supplementary_Table_S2-Unnamed_27
Genes (5): RETNLB BCL2L1 CD274 PIK3CD CX3CL1

Column: Datasheet1.xlsx-Supplementary_Table_S2-Unnamed_28
Genes (5): IFIT2 SLAMF1 BMP5 RRAGB HAVCR2

Column: Datasheet1.xlsx-Supplementary_Table_S2-Unnamed_29
Genes (5): CXCR2 ISG15 ACSL4 CD27 XCL1

Column: Datasheet1.xlsx-Supplementary_Table_S2-Unnamed_30
Genes (5): CHRNA6 TNFRSF10D GPR171 OAS2 BTLA

Column: Datasheet1.xlsx-Supplementary_Table_S2-Unnamed_31
Genes (5): XCL2 REL BATF LGALS9 BMP2

Column: Datasheet1.xlsx-Supplementary_Table_S2-Unnamed_32
Genes (5): LAX1 CXCL14 TMIGD2 OAS3 TBX21

Column: Datasheet1.xlsx-Supplementary_Table_S2-Unnamed_33
Genes (5): CD2 CCL28 ADPRH CD44 CD28

Column: Datasheet1.xlsx-Supplementary_Table_S2-Unnamed_34
Genes (5): CD48 TNFRSF4 CD53 PPARG CXCL3

Column: Datasheet1.xlsx-Supplementary_Table_S2-Unnamed_35
Genes (5): BST2 TNFRSF25 BMP6 ANKRD10 KLHL6

Column: Datasheet1.xlsx-Supplementary_Table_S2-Unnamed_36
Genes (5): CD40LG CD274 OAS1 CCL21 SLAMF6

Column: Datasheet1.xlsx-Supplementary_Table_S2-Unnamed_37
Genes (5): CD40 NOX1 ADORA2A CASP1 CXCL9

Column: Datasheet1.xlsx-Supplementary_Table_S2-Unnamed_38
Genes (5): CCL23 VTCN1 SIT1 LY75 PLA2G2A

Column: Datasheet1.xlsx-Supplementary_Table_S2-Unnamed_39
Genes (5): IFIT1 NPTN TNFRSF4 CD160 IL6

Column: Datasheet1.xlsx-Supplementary_Table_S2-Unnamed_40
Genes (5): SSTR3 CD44 IFITM3 CD79A TNFRSF18

Column: Datasheet1.xlsx-Supplementary_Table_S2-Unnamed_41
Genes (5): IL1RN CD247 GRSF1 IL17RD TNFSF18

Column: Datasheet1.xlsx-Supplementary_Table_S3-Supplementary_Table_S3_A_leukocyte_gene_signature_matrix_constist_of_547_genes_and_22_types_of_immune_cells
Genes (516): NPIPB15 DPP4 CCR2 UBASH3A IL1B CTLA4 NME8 CD3G CLEC10A CLEC2D IL3 TNFAIP6 BCL11B PTPRG APOL6 GNG7 KIRREL1 CD79A CXCR5 EGR2 LEF1 LCK CD72 KCNA3 KCNG2 CAMP ACHE GSTT1 CD80 CD22 MANEA SCN9A C5AR1 MMP12 KLRK1 PAX7 CXCL10 CD7 MAP4K2 HRH1 PDCD1LG2 CCL1 BRSK2 GPR25 PLCH2 TREM2 HCK ST3GAL6 IL4R MBL2 SKA1 GPR65 PGLYRP1 IFI44L HIC1 CYP27A1 DUSP2 SMPDL3B GALR1 LILRA3 PIK3IP1 STXBP6 TCL1A ADAM28 RGS1 CD1B BIRC3 DEPDC5 SLC12A1 CD79B PRG2 KLRG1 IL4 LIME1 TOP6BL ASGR2 ABCB9 EPHA1 CCL17 P2RY2 ACAP1 BFSP1 HLA-DQA1 FCGR2B GZMB AZU1 TEP1 ANGPT4 CD244 CD5 CDC25A CDA GZMA TPSAB1 FZD2 NTRK1 SLC15A3 ADAMDEC1 LILRA2 FASLG BST1 CDK6 CCR5 CR2 GPR18 CHI3L2 CCR10 CLEC4A PNOC MAP9 LST1 TRPM4 LY86 CASP5 IL12RB2 BHLHE41 SPIB CSF3R PLA1A TLR7 SKAP1 NTN3 FZD3 SLC7A10 NIPSNAP3B MGAM FCER1A NKG7 FCRL2 HOXA1 PDCD1 FLT3LG QPCT SLCO5A1 NCF2 ANKRD55 BCL2A1 CXCL9 GASK1B PTGIR DPEP2 MMP25 CD160 MROH7 SLC12A8 CTSW CMKLR2 FFAR2 MEP1A KYNU GPR183 FRK CD1A NLRP3 RASSF4 TNFRSF13B IL21 EAF2 IGSF6 CCR3 P2RX1 FCMR CCL14 GZMK CCL7 BMP2K PLA2G7 P2RX5 ADGRE1 TLR8 ADGRG3 DHRS11 KIR3DL2 CD69 KLRF1 GZMH CD8B NOX3 HDC EBI3 CLC PTGER2 UGT2B17 SIGLEC1 AMPD1 CD96 CREB5 CA8 DHX58 TRPM6 IRF8 SOCS1 ZBTB10 C5AR2 SLC2A6 NAALADL1 ST8SIA1 PGGHG ZNF286A COL8A2 ABCB4 KLRD1 ADGRE2 KIR2DS4 MZB1 CDHR1 GRAP2 IL18RAP VPREB3 CD40LG UPK3A GFI1 REN CD1C FPR2 NPAS1 TMEM156 RNASE6 REPS2 CD3E GNLY CST7 KLRB1 MAN1A1 HAL APOL3 BANK1 ZNF135 ICA1 VILL FCER2 SH2D1A ADAMTS3 CD28 TYR APOBEC3G STEAP4 CCL13 MS4A2 CCL18 PKD2L2 TNFRSF11A TBX21 FCN1 IL5RA PDK1 CXCR1 C3AR1 TNIP3 BPI WNT7A CD70 SAMSN1 CEMP1 HSPA6 HESX1 CCR6 RNASE2 EPN2 EFNA5 ZBP1 STAP1 MAP3K13 LILRB2 CD1E GZMM CD209 BTNL8 GGT5 FRMD8 SERGEF ELANE MS4A1 LAIR2 TSHR ETS1 P2RY10 LTA GYPE H2AC8 SP140 CYP27B1 LILRA4 DEFA4 MICAL3 ZBTB32 KIR2DL4 PLEKHF1 AQP9 TREML2 CXCL5 CD40 SIT1 KLRC4 MMP9 LAMP3 CD300A IL2RA PRR5L TRAT1 CCL5 CD2 ZNF442 BARX2 IL12B BCL7A LAT TLR2 FES ARRB1 PSG2 MSC CPA3 DSC1 RPL10L CCDC102B ZNF165 CXCL3 VNN1 TNFRSF4 CFP SSX1 CSF1 CXCL13 TMEM255A DGKA TNFSF14 ACP5 NOD2 RRP9 CD1D IRAG2 IL7R NMBR IL17A SIRPG TEC ZAP70 MARCO CD19 FLVCR2 CD6 ARHGAP22 CTSG SEC31B LY9 ETV3 CD180 CEACAM8 CEACAM3 TCF7 ADRB2 P2RY13 CD38 SPAG4 HTR2B PLEKHG3 FOSB IL1A ZFP36L2 CCL22 IDO1 ORC1 IFNG CXCL11 IFNA10 SLAMF8 INKA2 FOXP3 PCDHA5 CD27 MAGEA11 IL33R TRAF4 PPFIBP1 CD68 EPB41 CCL19 CMA1 IL7 CD8A MS4A6A IL5 LAG3 RIPOR2 RAB27B PMCH HLA-DOB ADGRE3 RASGRP3 CD33 C1orf54 COLQ SLAMF1 GIPR RALGPS2 CSF2 RGS13 FAM124B CD247 FPR1 CCL23 PTPRCAP FPR3 RENBP HK3 IL2RB GPR171 S1PR5 MNDA ALOX15 CXCR6 CCL8 DENND5B PAQR5 CXCR2 HPGDS CRISP3 RSAD2 LHCGR TREM1 CCL4 FRMD4A CD4 CLEC7A AIM2 ICOS CHI3L1 AIF1 VNN2 TTC38 TNFRSF17 KLRC3 CRYBB1 GPC4 GAL3ST4 NPL MAST1 S100A12 NCOR2 CD86 SIK1 APOBEC3A SPOCK2 RUBCNL ZNF222 FAM174B SELL RCAN3 DACH1 MAP4K1 BLK OSM PBXIP1 BEND5 CHST7 IL18R1 FBXL8 MACF1 CD3D IL26 ALOX5 PADI4 RYR1 KIR2DL1 HPSE LTC4S CHST15 BACH2 WNT5B NCR3 MXD1 CD37 PTGDR MEFV PDE6C PRF1 SMPD3 ST6GALNAC4 CCR7 TRIB2 CLIC2 ZNF324 TXK BRAF LTB FCGR3B MAK CCND2 MS4A3 MYB DCSTAMP CCL20 RADX ASGR1 HHEX CRTAM ATP8B4 GPR19 UGT1A8 NFE2 HNMT TGM5 RASGRP2 RRP12 PVRIG CDH12 RASA3 P2RY14 NR4A3 DAPK2 PASK ITK PPBP IL9 TNFRSF10C

Column: Datasheet1.xlsx-Supplementary_Table_S5-Supplementary_Table_S5_The_list_of_47_immune_checkpoints
Genes (47): LGALS9 CD86 IDO1 CD44 CD28 PDCD1 TNFRSF18 CD70 ICOSLG BTLA CD40LG NRP1 TMIGD2 CD80 CD274 VTCN1 TNFRSF14 ADORA2A TNFSF4 CD40 TNFSF9 CD160 VSIR LAG3 CD276 TNFSF14 TNFRSF8 TNFRSF4 IDO2 BTNL2 CTLA4 PDCD1LG2 CD48 TNFSF18 LAIR1 ICOS CD244 CD200 CD200R1 TIGIT CD27 TNFSF15 TNFRSF25 HHLA2 HAVCR2 TNFRSF9 KIR3DL1
